Paper: PMC11757296
Source: Rummagene, which extracts columns of genes from supplementary tables. Genes are given as human symbols even where the study used another organism, and not in the table's order.

Column: Table1.xlsx-Sheet1-Lactylation-related_Genes
Genes (1101): A1CF, AARS2, ABCA5, ABCA6, ABCG1, ABHD17A, ABHD2, ABHD4, ABLIM2, ABR, ABT1, ACACA, ACAP1, ACBD4, ACOT11, ACP3, ACP5, ACRBP, ACSS2, ACTA2, ACVRL1, ACY1, ADAM33, ADAMTS4, ADAMTSL4, ADAMTSL5, ADAP2, ADAR, ADAT1, ADCY2, ADCY3, ADGB, ADHFE1, ADIPOR2, ADM, ADORA2A, ADORA3, AFAP1, AFAP1L1, AFDN, AFF1, AGAP1, AHDC1, AHRR, AIFM2, AIM2, AIPL1, AK1, AKT3, ALDH1L2, ALDOC, ALKBH7, ALPK1, AMBP, AMBRA1, AMIGO1, AMIGO3, ANAPC15, ANGEL1, ANKRD13B, ANKRD46, ANKRD55, ANPEP, ANTXR1, ANXA6, AOAH, AP1B1, APC2, APLP1, APOO, AQR, ARAF, ARAP1, ARF4, ARG1, ARG2, ARHGAP23, ARHGAP29, ARHGEF19, ARHGEF2, ARHGEF37, ARID5B, ARMC3, ARMC9, ARMCX6, ARVCF, AS3MT, ASAP2, ASAP3, ASB4, ASIC1, ASPNAT, ATAT1, ATF3, ATF6B, ATG4A, ATP2B4, ATP5F1D, AXL, B3GNT2, B4GALT3, B9D1, BAHD1, BATF3, BBS1, BBS9, BCAM, BCAR1, BCAS3, BCKDHB, BCL9, BCR, BICDL1, BICRA, BIK, BLOC1S4, BOD1, BRD3, BRF2, BRI3, BSPRY, BST1, BTRC, C1QTNF6, CABLES2, CACNA1B, CACNA1D, CACNB3, CACNG8, CAMKK1, CAMSAP1, CARD11, CARD6, CARMIL1, CARNS1, CASP12, CASZ1, CAV1, CAVIN1, CBX7, CCDC112, CCDC122, CCDC181, CCDC63, CCDC92, CCL22, CCL24, CCND2, CCP110, CCR7, CCS, CD101, CD163, CD22, CD24, CD300E, CD300LF, CD34, CD36, CD4, CDC37, CDCP1, CDKN1C, CDYL, CEACAM18, CEACAM19, CEBPB, CELSR3, CENATAC, CEP170, CEP170B, CFAP119, CFAP45, CGNL1, CH25H, CHCHD10, CHD8, CHFR, CHMP1A, CHSY1, CHTOP, CIB2, CLEC16A, CLEC7A, CLIC4, CLMP, CLPB, CLSTN1, CMBL, CMKLR1, CNOT12, COBLL1, COG6, COL11A2, COL23A1, COL27A1, COL4A1, COPRS, COPS6, COPS7B, COPZ1, COQ8A, COX19, CP, CPEB1, CPT1C, CREB3L1, CREB5, CRIM1, CRNKL1, CRTC1, CSF2, CSF3, CSF3R, CSNK2A2, CSPG4, CTDSP2, CTIF, CTNNBL1, CTR9, CTSF, CUL4B, CUL5, CX3CL1, CXCL3, CXXC5, CYBB, CYFIP1, CYLD, CYP39A1, CYTIP, DAB2, DACH1, DAGLA, DAPK3, DBT, DCAF4, DCBLD2, DDAH2, DDT, DDX41, DDX46, DEGS2, DENND1A, DENND3, DEXI, DFFA, DGCR2, DGCR6, DGKG, DGKH, DIO2, DLG3, DLG4, DLL1, DMWD, DNAH2, DNAJA3, DNAJB13, DNAJC25, DNAJC30, DNAL1, DNMT3B, DOCK6, DOCK9, DOK4, DPH2, DPH7, DPM2, DRAM1, DST, DUSP2, DUSP8, DUSP9, DXO, DYNC2H1, EDEM2, EDNRB, EEF1E1, EFL1, EFNA2, EGFR, EGLN3, EHD2, EHHADH, EIF3C, EIF3L, EIF4G3, EIF5A2, ELMO2, ELOVL7, ELP3, ENG, ENHO, ENO2, ENTPD5, ENTPD6, EPB41L5, EPG5, EPHA2, ERBB3, ERCC1, ERCC8, ERICH1, EVI5, EXOG, EXOSC9, EXT2, EYA4, F10, F11R, FAAP100, FABP4, FADS6, FAM131A, FAM149A, FAM151B, FAM220A, FAM221A, FAM221B, FAM222A, FAM43A, FARP2, FASTKD2, FBXO10, FBXO40, FBXO44, FBXW10, FCHO1, FCRLB, FCSK, FER1L5, FGF11, FGFRL1, FGR, FHAD1, FHOD3, FIGNL2, FILIP1L, FKBP14, FKBP5, FKBP9, FKBPL, FLRT2, FLVCR2, FLYWCH2, FNDC10, FOSL1, FPGS, FSCN1, FUOM, FURIN, FXYD2, FZD1, GADD45B, GALR3, GAS7, GBA1, GBF1, GCDH, GCN1, GCNT1, GEM, GET1, GFOD2, GFUS, GGT5, GIGYF1, GINS4, GIPC2, GIPR, GLRX, GMPPB, GNAT3, GNG4, GNG7, GPC1, GPR107, GPR141, GPR162, GPR176, GPR18, GPR68, GPRC5B, GPX3, GPX4, GPX7, GRK3, GRTP1, GRWD1, GSAP, GSTA3, GSTM2, GSTP1, GSTT1, GTF2F2, GTF2H4, GTPBP2, GTPBP3, HACD3, HACD4, HAS1, HBEGF, HCN2, HDAC11, HDAC7, HDC, HDHD3, HEATR1, HEBP2, HIBCH, HMG20B, HOGA1, HP, HSD11B1, HSD17B14, HSD17B7, HSF4, HSPB1, HTR2B, HTRA1, HTRA3, HTRA4, HTT, ICAM2, IDNK, IFITM1, IFNB1, IFT54, IFT56, IGFBP6, IGFBP7, IGSF8, IL12B, IL15, IL17RD, IL18, IL1B, IL1R1, IL20RB, IL21R, IL27, IL2RA, IL33R, IL36R, IL4, IL4R, ILF2, IMPDH2, INCA1, INO80B, INSIG2, INSL6, INTU, IQCC, IQSEC2, IRAG1, IRF5, ITGAL, ITGAX, ITGB8, ITM2A, JAG2, JAM2, JMJD8, JOSD2, KBTBD7, KCNB1, KCNE3, KCNJ10, KCNN1, KCTD2, KCTD21, KDM4B, KDM4C, KDM5B, KDM5C, KDM6B, KDR, KIF5A, KIF5C, KIF7, KIFBP, KIFC2, KPNA6, KREMEN1, LAMB2, LANCL3, LAPTM4B, LAYN, LBHD1, LBP, LCK, LDHB, LDLRAD3, LEFTY1, LETMD1, LGALS3BP, LIMK1, LIMS2, LIPT1, LIX1, LMO2, LMTK1, LMTK2, LPAR2, LPAR5, LRFN4, LRP4, LRRC1, LRRC41, LSM7, LTF, LY75, LZTS2, M6PR, MACC1, MACROD2, MACROH2A2, MAFF, MAGEE1, MAK, MAMDC2, MAML2, MAP10, MAP3K15, MAP4, MAP6, MAPK9, MAPKBP1, MAPRE3, MARCKS, MARCO, MAST2, MATK, MCF2L, MDGA1, MDM4, ME1, MECR, MED1, MED19, MED23, MED24, MEIS3, METRN, MGAT1, MICAL3, MID1, MIEF1, MIF4GD, MIMS2, MINK1, MLH3, MLLT3, MMACHC, MMP10, MMP2, MMP28, MMP8, MMP9, MOCS2, MON1A, MORN4, MPV17L2, MREG, MRGBP, MRGPRE, MRPL22, MRPL24, MRPL3, MRPL35, MRPL38, MRPL58, MRPS23, MS4A4A, MSANTD3, MSL3B, MSRA, MSRB1, MTFMT, MTFR2, MTG1, MTHFS, MTOR, MUL1, MYBPC3, MYL11, MYO10, MYO18A, MYO1D, MYO6, MYO7A, MYOM1, MYPOP, NAPB, NAPG, NAT14, NAV1, NCKAP1, NCS1, NDRG3, NDUFAB1, NDUFAF6, NDUFB10, NECTIN4, NEO1, NEU3, NFATC1, NFATC2, NFE2, NID2, NIPBL, NKAIN1, NLRC3, NLRC5, NMB, NOC4L, NOL10, NOL3, NOX1, NPHP1, NPL, NPRL2, NPTXR, NR6A1, NRAP, NRCAM, NRDC, NRG4, NT5DC2, NT5DC3, NTN1, NUB1, NUDT12, NUDT17, NUP43, NXN, NXNL1, NXPE3, OCIAD1, OCIAD2, OGFR, OIT3, OLA1, OLFM1, OLFML2B, OLFML3, OLR1, OPLAH, ORC2, OSBP, OSBP2, OSBPL7, OSER1, OTUD6B, OVCA2, OVOL1, P2RY14, P2RY2, PABPC1L, PACSIN3, PADI4, PALM, PAPSS2, PARL, PARP3, PARP4, PARS2, PBX4, PBXIP1, PCBP4, PCGF6, PDCD4, PDCD5, PDE1B, PDE7B, PDGFRB, PDIA5, PDPR, PDZK1IP1, PEF1, PELO, PER2, PERM1, PEX19, PFAS, PFN2, PGAM2, PGAP1, PGM3, PHC1, PHC2, PHLDB1, PI16, PID1, PIGO, PIK3AP1, PIK3CA, PIK3IP1, PIM1, PISD, PITPNM1, PIWIL2, PIWIL4, PKIB, PKIG, PKP3, PLA1A, PLA2G12A, PLAT, PLCD1, PLCL1, PLEKHA2, PLEKHG5, PLEKHG6, PLK3, PLPP2, PLPP7, PLPPR2, PLPPR3, PLXNB3, PMVK, POLR2E, POLR2J, POMGNT2, PORCN, PPA1, PPARGC1B, PPBP, PPFIA4, PPIL4, PPM1E, PPM1F, PRAF2, PRDX3, PRKAB2, PRKCA, PRKCG, PROCA1, PROX2, PROZ, PRPF40B, PRR13, PRR5L, PRSS36, PRUNE2, PRX, PSD3, PSD4, PSMA6, PSMB3, PSMB7, PSMB8, PSMD2, PSMD7, PTDSS2, PTGER1, PTGER2, PTGFRN, PTGR1, PTP4A3, PTPRM, PTPRN, PTRH1, PUS7, PYCR1, R3HCC1, R3HDM2, RAB27A, RAB33A, RAB37, RAB38, RAB3D, RABGGTA, RALGDS, RALGPS2, RANBP6, RARG, RASA4, RASGRP2, RASSF7, RBBP8, RBBP9, RBFOX2, RBM28, RBPMS, RCL1, RCN1, RCN3, RCOR2, RDH12, RDH13, RECK, RECQL5, RFFL, RGCC, RGL3, RGS12, RGS16, RGSL1, RHBDF2, RHOBTB1, RHOC, RHOF, RIC1, RIMS3, RIN2, RINL, RNASE10, RNASEH2A, RND1, RNF115, RNF122, RNF126, RNF128, RNF141, RNF157, RNF181, RNF24, RNF34, ROGDI, RPGRIP1, RPP30, RPS6KC1, RRAS2, RRP12, RSPH9, RTL6, RTN4R, RUNDC3A, RUNDC3B, RUNX3, RUSC1, S100A11, S100A8, SAMSN1, SBK2, SCARF1, SCARF2, SCFD2, SCIMP, SCN1B, SCN3B, SCNN1A, SCRIB, SDC1, SDHB, SEC13, SEC24B, SELENOI, SELENON, SELP, SEMA4A, SERF1A, SERPINB2, SERPINE1, SERPINE2, SERPINF1, SETDB1, SEZ6L2, SFN, SGK1, SHC2, SHC4, SHISA4, SIGIRR, SIRT4, SKIC2, SKP2, SLA, SLAMF1, SLAMF9, SLC11A1, SLC11A2, SLC13A2, SLC13A3, SLC15A2, SLC16A7, SLC24A5, SLC25A12, SLC25A20, SLC25A22, SLC25A35, SLC29A1, SLC2A3, SLC35E3, SLC37A1, SLC38A12, SLC38A7, SLC45A4, SLC60A1, SLC66A2, SLC67A1, SLC6A12, SLC6A4, SLC6A9, SLC7A5, SLC7A8, SLC9B2, SLCO4A1, SLFN12, SMAP1, SMARCD3, SMIM20, SMIM24, SMN1, SMPD4, SMU1, SMUG1, SNAPC4, SNRNP27, SNX10, SNX19, SOD2, SORL1, SOX5, SPACA6, SPAG1, SPARC, SPATA13, SPATA24, SPECC1, SPEF1, SPSB1, SPSB4, SPTLC1, SRP14, SSC4D, SSC5D, SSR2, SSX2IP, ST18, ST3GAL2, ST3GAL6, ST6GALNAC6, STARD10, STAT3, STBD1, STIMATE, STK36, SUMF2, SUOX, SUSD2, SVIP, SYCE2, SYN1, SYNPO, SYP, TADA2B, TAL2, TAMM41, TAP2, TAPBPL, TBC1D14, TBC1D30, TBC1D31, TBL3, TDG, TDRD7, TENT5C, TFPI, TGDS, TGM1, THEM6, TICAM1, TIGAR, TIMM50, TJP2, TLCD2, TLE2, TLE6, TLR9, TMED4, TMEFF1, TMEM101, TMEM119, TMEM160, TMEM161A, TMEM177, TMEM201, TMEM202, TMEM214, TMEM216, TMEM231, TMEM248, TMEM25, TMEM38B, TMEM50B, TMEM81, TMEM82, TMEM86B, TMOD1, TNFAIP6, TNFRSF10B, TNFRSF12A, TNFSF10, TNFSF15, TNIP1, TNK2, TNNT1, TNS1, TOMM22, TOX4, TPBG, TPBGL, TPM1, TPM3, TPPP3, TRAF1, TREM1, TREML4, TRIB3, TRIM21, TRIM36, TRIM62, TRIM7, TRIOBP, TRIP6, TRMT10B, TRMT13, TRPT1, TSEN2, TSLIG3A, TSPAN13, TSPAN17, TSPAN3, TSPO, TSPOAP1, TTC13, TTC4, TTLL1, TTLL3, TUBB2B, TUBB3, TUBB4A, TUBGCP6, TUSC2, TXN, TXNRD1, TXNRD3, UBE2O, UBE4B, UBXN11, UNC119B, UNC13D, UNC5A, UROD, USP2, USP25, USP49, USP54, USP7, UTP23, UTP25, VAMP5, VANGL2, VARS2, VASH1, VCAM1, VGF, VILL, VLDLR, VPS50, VSIG10L, VWA7, VWF, WDFY1, WDR24, WDR59, WHAMM, WIPF2, WNT6, WRNIP1, WTIP, WWOX, XKR8, YDJC, YIF1A, YIPF5, YWHAZ, ZBED5, ZBTB10, ZBTB39, ZCCHC10, ZCCHC2, ZDHHC2, ZDHHC8, ZEB1, ZFHX2, ZFP36, ZFYVE28, ZMIZ2, ZMYND8, ZNF260, ZNF318, ZNHIT3, ZSCAN2, ZSCAN20, ZSCAN25, ZSWIM1

Column: Table1.xlsx-Sheet1-Mitochondrial-related_Genes
Genes (1133): AADAT, AARS2, AASS, ABAT, ABCA9, ABCB10, ABCB6, ABCB7, ABCB8, ABCD1, ABCD2, ABCD3, ABHD10, ABHD11, ACAA1, ACAA2, ACACA, ACACB, ACAD10, ACAD11, ACAD8, ACAD9, ACADL, ACADM, ACADS, ACADSB, ACADVL, ACAT1, ACCS, ACLY, ACO2, ACOD1, ACOT11, ACOT13, ACOT2, ACOT7, ACOT9, ACP6, ACSF2, ACSF3, ACSL1, ACSL6, ACSM1, ACSM2A, ACSM2B, ACSM3, ACSM4, ACSM5, ACSS1, ACSS3, ADCK1, ADCK2, ADCK5, ADCY10, ADHFE1, AFG1L, AFG3L2, AGK, AGMAT, AGPAT4, AGPAT5, AGXT, AGXT2, AHCYL1, AIFM1, AIFM2, AIFM3, AK2, AK3, AK4, AKAP1, AKAP10, AKR1B10, AKR7A2, ALAS1, ALAS2, ALDH18A1, ALDH1B1, ALDH1L1, ALDH1L2, ALDH2, ALDH3A2, ALDH4A1, ALDH5A1, ALDH6A1, ALDH7A1, ALDH9A1, ALKBH1, ALKBH7, AMACR, AMT, ANGEL2, ANTKMT, APEX1, APOO, APOOL, ARF5, ARG2, ARL2, ARMC10, ARMCX1, ARMCX2, ARMCX3, ARMCX6, ASPNAT, ATAD1, ATAD3A, ATAD3B, ATP23, ATP5F1A, ATP5F1B, ATP5F1C, ATP5F1D, ATP5F1E, ATP5IF1, ATP5MC1, ATP5MC2, ATP5MC3, ATP5ME, ATP5MF, ATP5MF-PTCD1, ATP5MG, ATP5MJ, ATP5MK, ATP5PB, ATP5PD, ATP5PF, ATP5PO, ATPAF1, ATPAF2, ATPSCKMT, AUH, AURKAIP1, BAD, BAK1, BAX, BBC3, BCAT2, BCKDHA, BCKDHB, BCKDK, BCL2, BCL2A1, BCL2L1, BCL2L10, BCL2L11, BCL2L13, BCL2L2, BCO2, BCS1L, BDH1, BID, BIK, BLOC1S1, BNIP3, BNIP3L, BOK, BOLA1, BOLA3, BPHL, C15orf61, C1QBP, C2orf69, C5orf63, C6orf136, C8orf82, CA5A, CA5B, CARS2, CASP3, CASP8, CASP9, CAT, CBR3, CBR4, CCDC127, CCDC51, CCDC90B, CDK5RAP1, CEP89, CHCHD1, CHCHD10, CHCHD2, CHCHD3, CHCHD4, CHCHD5, CHCHD6, CHCHD7, CHDH, CHPT1, CISD1, CISD3, CKMT1A, CKMT1B, CKMT2, CLPB, CLPP, CLPX, CLYBL, CMC1, CMC2, CMC4, CMPK2, COA1, COA3, COA4, COA5, COA6, COA7, COA8, COASY, COMT, COMTD1, COQ10A, COQ10B, COQ2, COQ3, COQ4, COQ5, COQ6, COQ7, COQ8A, COQ8B, COQ9, COX10, COX11, COX14, COX15, COX16, COX17, COX18, COX19, COX20, COX4I1, COX4I2, COX5A, COX5B, COX6A1, COX6A2, COX6B1, COX6B2, COX6C, COX7A1, COX7A2, COX7A2L, COX7B, COX7B2, COX7C, COX8A, COX8C, COXFA4, COXFA4L3, CPOX, CPS1, CPT1A, CPT1B, CPT1C, CPT2, CRAT, CRLS1, CROT, CRY1, CRYZ, CS, CSKMT, CYB5B, CYB5R3, CYC1, CYCS, CYP11A1, CYP11B1, CYP11B2, CYP24A1, CYP27A1, CYP27B1, D2HGDH, DAP3, DARS2, DBI, DBT, DCAKD, DCXR, DDX28, DECR1, DELE1, DGLUCY, DGUOK, DHODH, DHRS1, DHRS2, DHRS4, DHRS7B, DHTKD1, DHX30, DIABLO, DLAT, DLD, DLST, DMAC1, DMAC2, DMAC2L, DMGDH, DMPK, DNA2, DNAJA3, DNAJC11, DNAJC15, DNAJC19, DNAJC28, DNAJC30, DNAJC4, DNLZ, DNM1L, DTYMK, DUS2, DUT, EARS2, ECH1, ECHDC1, ECHDC2, ECHDC3, ECHS1, ECI1, ECI2, ECSIT, EFHD1, EHHADH, ELAC2, ENDOG, EPHX2, ERAL1, ETFA, ETFB, ETFBKMT, ETFDH, ETFRF1, ETHE1, EXD2, EXOG, FABP1, FAHD1, FAHD2A, FAM162A, FAM185A, FARS2, FASN, FASTK, FASTKD1, FASTKD2, FASTKD3, FASTKD4, FASTKD5, FBXL4, FDPS, FDX1, FDX2, FDXR, FECH, FH, FHIT, FIS1, FKBP10, FKBP8, FLAD1, FMC1, FOXRED1, FPGS, FTH1, FTMT, FUNDC1, FUNDC2, FXN, GADD45GIP1, GARS1, GATB, GATC, GATD3, GATM, GCAT, GCDH, GCSH, GDAP1, GFER, GFM1, GFM2, GHITM, GLDC, GLOD4, GLRX2, GLRX5, GLS, GLS2, GLUD1, GLUD2, GLYAT, GLYCTK, GOLPH3, GOT2, GPAM, GPAT2, GPD2, GPT2, GPX1, GPX4, GRHPR, GRPEL1, GRPEL2, GRSF1, GSR, GSTK1, GSTZ1, GTPBP10, GTPBP3, GTPBP6, GUF1, GUK1, HADH, HADHA, HADHB, HAGH, HAO2, HARS2, HCCS, HDHD3, HDHD5, HEBP1, HEMK1, HIBADH, HIBCH, HIGD1A, HIGD2A, HINT1, HINT2, HINT3, HMGCL, HMGCS2, HOGA1, HPDL, HSCB, HSD17B10, HSD17B4, HSD17B8, HSDL1, HSDL2, HSPA9, HSPD1, HSPE1, HTATIP2, HTD2, HTRA2, IARS2, IBA57, IDE, IDH2, IDH3A, IDH3B, IDH3G, IDI1, IFI27, IMMP1L, IMMP2L, IMMT, ISCA1, ISCA2, ISCU, ISOC2, IVD, KARS1, KGD4, KMO, KYAT3, L2HGDH, LACTB, LACTB2, LAP3, LARS2, LDHAL6B, LDHB, LDHD, LETM1, LETM2, LETMD1, LIAS, LIG3, LIPT1, LIPT2, LONP1, LRPPRC, LYPLA1, LYPLAL1, LYRM1, LYRM2, LYRM4, LYRM7, LYRM9, MACROD1, MAIP1, MALSU1, MAOA, MAOB, MARCHF5, MARS2, MAVS, MCAT, MCCC1, MCCC2, MCCD1, MCEE, MCL1, MCRIP2, MCU, MCUB, MCUR1, MDH2, ME2, ME3, MECR, METAP1D, METTL15, METTL17, METTL4, METTL5, METTL8, MFF, MFN1, MFN2, MGARP, MGME1, MGST1, MGST3, MICOS10, MICOS13, MICU1, MICU2, MICU3, MIEF1, MIEF2, MIGA1, MIGA2, MIMS1, MIMS2, MIPEP, MISO1, MIX23, MLYCD, MMAA, MMAB, MMADHC, MMUT, MOCS1, MPC1, MPC1L, MPC2, MPST, MPV17, MPV17L, MPV17L2, MRM1, MRM2, MRM3, MRPL1, MRPL10, MRPL11, MRPL12, MRPL13, MRPL14, MRPL15, MRPL16, MRPL17, MRPL18, MRPL19, MRPL2, MRPL20, MRPL21, MRPL22, MRPL23, MRPL24, MRPL27, MRPL28, MRPL3, MRPL30, MRPL32, MRPL33, MRPL34, MRPL35, MRPL36, MRPL37, MRPL38, MRPL39, MRPL4, MRPL40, MRPL41, MRPL42, MRPL43, MRPL44, MRPL45, MRPL46, MRPL47, MRPL48, MRPL49, MRPL50, MRPL51, MRPL52, MRPL53, MRPL54, MRPL55, MRPL57, MRPL58, MRPL9, MRPS10, MRPS11, MRPS12, MRPS14, MRPS15, MRPS16, MRPS17, MRPS18A, MRPS18B, MRPS18C, MRPS2, MRPS21, MRPS22, MRPS23, MRPS24, MRPS25, MRPS26, MRPS27, MRPS28, MRPS30, MRPS31, MRPS33, MRPS34, MRPS35, MRPS5, MRPS6, MRPS7, MRPS9, MRRF, MRS2, MSRA, MSRB2, MSRB3, MT-ATP6, MT-ATP8, MT-CO1, MT-CO2, MT-CO3, MT-CYB, MT-ND1, MT-ND2, MT-ND3, MT-ND4, MT-ND4L, MT-ND5, MT-ND6, MTARC1, MTARC2, MTCH1, MTCH2, MTERF1, MTERF2, MTERF3, MTERF4, MTFMT, MTFP1, MTFR1, MTFR1L, MTFR2, MTG1, MTG2, MTHFD1L, MTHFD2, MTHFD2L, MTHFS, MTIF2, MTIF3, MTO1, MTPAP, MTRES1, MTRF1, MTRF1L, MTRFR, MTX1, MTX2, MTX3, MUL1, MUTYH, MYG1, MYO19, NADK2, NAGS, NARS2, NAXD, NAXE, NBR1, NDUFA1, NDUFA10, NDUFA11, NDUFA12, NDUFA13, NDUFA2, NDUFA3, NDUFA5, NDUFA6, NDUFA7, NDUFA8, NDUFA9, NDUFAB1, NDUFAF1, NDUFAF2, NDUFAF3, NDUFAF4, NDUFAF5, NDUFAF6, NDUFAF7, NDUFAF8, NDUFB1, NDUFB10, NDUFB11, NDUFB2, NDUFB3, NDUFB4, NDUFB5, NDUFB6, NDUFB7, NDUFB8, NDUFB9, NDUFC1, NDUFC2, NDUFS1, NDUFS2, NDUFS3, NDUFS4, NDUFS5, NDUFS6, NDUFS7, NDUFS8, NDUFV1, NDUFV2, NDUFV3, NEU4, NFS1, NFU1, NGRN, NIF3L1, NIPSNAP1, NIPSNAP2, NIPSNAP3A, NIPSNAP3B, NIT1, NIT2, NLN, NLRX1, NME3, NME4, NME6, NMNAT3, NNT, NOA1, NOCT, NRDC, NSUN2, NSUN3, NSUN4, NT5DC2, NT5DC3, NT5M, NTHL1, NUBPL, NUDT13, NUDT19, NUDT2, NUDT5, NUDT6, NUDT8, NUDT9, OAT, OCIAD1, OCIAD2, OGDH, OGDHL, OGG1, OMA1, OPA1, OPA3, OSBPL1A, OSGEPL1, OTC, OXA1L, OXCT1, OXCT2, OXLD1, OXNAD1, OXR1, OXSM, PABPC5, PAICS, PAM16, PANK2, PARK7, PARL, PARS2, PC, PCBD2, PCCA, PCCB, PCK2, PDE12, PDE2A, PDF, PDHA1, PDHA2, PDHB, PDHX, PDK1, PDK2, PDK3, PDK4, PDP1, PDP2, PDPR, PDSS1, PDSS2, PET100, PET117, PEX11B, PGAM5, PGS1, PHB1, PHB2, PHYH, PICK1, PIF1, PIGBOS1, PINK1, PISD, PITRM1, PLD6, PLGRKT, PLPBP, PLSCR3, PMAIP1, PMPCA, PMPCB, PNKD, PNPLA8, PNPO, PNPT1, POLB, POLDIP2, POLG, POLG2, POLQ, POLRMT, PPA2, PPIF, PPM1K, PPOX, PPTC7, PRDX2, PRDX3, PRDX4, PRDX5, PRDX6, PRELID1, PRELID2, PRELID3A, PRELID3B, PREPL, PRIMPOL, PRKACA, PRKN, PRODH, PRODH2, PRORP, PRSS35, PRXL2A, PTCD1, PTCD2, PTCD3, PTGES2, PTGR3, PTPMT1, PTRH1, PTRH2, PUS1, PUSL1, PXMP2, PXMP4, PYCR1, PYCR2, PYURF, QDPR, QRSL1, QTRT1, RAB24, RAB5IF, RARS2, RBFA, RCC1L, RDH13, RDH14, RECQL4, REXO2, RFK, RHOT1, RHOT2, RIDA, RMDN1, RMDN3, RMND1, RNASEH1, ROMO1, RPIA, RPUSD3, RPUSD4, RSAD1, RTL10, RTN4IP1, SAMM50, SARDH, SARS2, SCO1, SCO2, SCP2, SDHA, SDHAF1, SDHAF2, SDHAF3, SDHAF4, SDHB, SDHC, SDHD, SDR39U1, SDSL, SELENOO, SEPTIN4, SERAC1, SERHL2, SETD9, SFXN1, SFXN2, SFXN3, SFXN4, SFXN5, SHMT2, SIRT3, SIRT4, SIRT5, SLC25A1, SLC25A10, SLC25A11, SLC25A12, SLC25A13, SLC25A14, SLC25A15, SLC25A16, SLC25A18, SLC25A19, SLC25A20, SLC25A21, SLC25A22, SLC25A23, SLC25A24, SLC25A25, SLC25A26, SLC25A27, SLC25A28, SLC25A29, SLC25A3, SLC25A30, SLC25A31, SLC25A32, SLC25A33, SLC25A34, SLC25A35, SLC25A36, SLC25A37, SLC25A38, SLC25A39, SLC25A4, SLC25A40, SLC25A41, SLC25A42, SLC25A43, SLC25A44, SLC25A45, SLC25A46, SLC25A47, SLC25A48, SLC25A5, SLC25A51, SLC25A52, SLC25A53, SLC25A6, SLC30A9, SLC8B1, SLIRP, SMDT1, SMIM20, SMIM8, SNAP29, SND1, SOD1, SOD2, SPATA19, SPATA20, SPG7, SPHK2, SPHKAP, SPIRE1, SPR, SPRYD4, SPTLC2, SQOR, SSBP1, STAR, STARD7, STOM, STOML2, STX17, STYXL1, SUCLA2, SUCLG1, SUCLG2, SUGCT, SUOX, SUPV3L1, SURF1, SYNJ2BP, TACO1, TAMM41, TARS2, TCAIM, TDRKH, TEFM, TFAM, TFB1M, TFB2M, THEM4, THEM5, THG1L, THNSL1, TIMCC, TIMM10, TIMM10B, TIMM13, TIMM17A, TIMM17B, TIMM21, TIMM22, TIMM23, TIMM29, TIMM44, TIMM50, TIMM8A, TIMM8B, TIMM9, TIMMDC1, TK2, TMEM11, TMEM126A, TMEM126B, TMEM143, TMEM14C, TMEM177, TMEM186, TMEM205, TMEM65, TMEM70, TMLHE, TOMM20, TOMM20L, TOMM22, TOMM34, TOMM40, TOMM40L, TOMM5, TOMM6, TOMM7, TOMM70, TOP1MT, TOP3A, TRAP1, TRIAP1, TRIT1, TRMT1, TRMT10C, TRMT2B, TRMT5, TRMT61B, TRMU, TRNT1, TRUB2, TSFM, TSPO, TST, TSTD1, TTC19, TUFM, TWNK, TXN2, TXNRD1, TXNRD2, UCP1, UCP2, UCP3, UNG, UQCC1, UQCC2, UQCC3, UQCC4, UQCR10, UQCR11, UQCRB, UQCRC1, UQCRC2, UQCRFS1, UQCRH, UQCRQ, USP30, VARS2, VDAC1, VDAC2, VDAC3, VPS13D, VWA8, WARS2, XPNPEP3, YARS2, YBEY, YME1L1, YRDC

Column: Table1.xlsx-Sheet1-LMRGs
Genes (82): AARS2, ACACA, ACOT11, ADHFE1, AIFM2, ALDH1L2, ALKBH7, APOO, ARG2, ARMCX6, ASPNAT, BCKDHB, BIK, CHCHD10, CLPB, COQ8A, COX19, CPT1C, DBT, DNAJA3, DNAJC30, EHHADH, EXOG, FASTKD2, FPGS, GCDH, GPX4, GTPBP3, HDHD3, HIBCH, HOGA1, LDHB, LETMD1, LIPT1, MECR, MIEF1, MIMS2, MPV17L2, MRPL22, MRPL24, MRPL3, MRPL35, MRPL38, MRPL58, MRPS23, MSRA, MTFMT, MTFR2, MTG1, MTHFS, MUL1, NDUFAB1, NDUFAF6, NDUFB10, NT5DC2, NT5DC3, OCIAD1, OCIAD2, PARL, PARS2, PDPR, PISD, PRDX3, PTRH1, PYCR1, RDH13, SDHB, SIRT4, SLC25A12, SLC25A20, SLC25A22, SLC25A35, SMIM20, SOD2, SUOX, TAMM41, TIMM50, TMEM177, TOMM22, TSPO, TXNRD1, VARS2
